Paper: PMC11981952
Gene lists read by software from the paper's tables and supplementary files (Rummagene). Names were converted to human gene symbols, whatever the organism studied; row order is not kept.

Column: JCLA-39-e70013-s001.docx-7-Gene
Genes (7): AKT3, GPD2, OXSR1, PLAG1, PLEKHA5, PTBP3, RPS6KA3

Column: JCLA-39-e70013-s001.docx-8-TF
Genes (14): AKT1, BRD2, BRD3, CBX5, CEBPZ, CLOCK, CRY1, MBD2, NR1H4, PRDM5, RAD21, TF, TWIST1, ZNF750
